Paper: PMC9479741
Gene lists read by software from the paper's tables and supplementary files (Rummagene). Names were converted to human gene symbols, whatever the organism studied; row order is not kept.

Column: supp_079194.122_Supplemental_Table_S2.xlsx-reduced_abundance_p_0_05-Gene_Name
Caption: Supplemental Material
Genes (671): AAAS, AAMDC, ABI2, ACADSB, ACSL4, ACSS3, ACTL6A, ADAMTS19, ADAR, ADD2, ADNP, AGAP1, AGO2, AGPAT1, AGPAT4, AHCTF1, AHDC1, AKR7A2, ALDH3A2, ALDH6A1, ALG12, ALKBH5, ALPL, AMER1, AMFR, ANKMY2, ANKRD11, AP1S2, API5, APRT, ARHGAP12, ARHGAP26, ARHGAP32, ARHGAP42, ARHGEF11, ARHGEF12, ARHGEF40, ARID1A, ARID2, ARMC10, AS3MT, ASNS, ASPH, ASS1, ATAD2, ATAD2B, ATAD5, ATF7, ATG7, ATR, AURKB, AVEN, BACC1, BANP, BAZ1A, BBX, BCAT1, BCL7B, BCL7C, BCL9, BIN3, BLM, BOK, BORCS6, BPNT2, BPTF, BRD1, BRD3, BRD8, BRWD3, BTBD2, BTD, BZW2, C1orf35, CABIN1, CACNA2D2, CADM1, CAMSAP1, CANT1, CARD11, CASK, CBLL1, CBR4, CBX2, CBX5, CCDC71L, CCDC77, CCDC88A, CCNT2, CCNY, CDC42BPB, CDCA8, CDH1, CDH2, CDK6, CENPC, CENPO, CENPU, CEP350, CETN2, CHAF1A, CHAMP1, CHD1, CHD2, CHD4, CHD7, CHDH, CHPF2, CHRAC1, CHST6, CHSY1, CHTOP, CHUK, CIT, CKAP4, CLASP1, CLGN, CLK4, CLN3, CLN5, CLYBL, CMTM6, CNDP2, COA7, COIL, COL14A1, COL6A2, COLGALT1, COMMD8, CORO2B, CPNE2, CPSF3, CRABP2, CROCC, CSK, CTC1, CTDSPL2, CXXC1, CYFIP1, DAB1, DAB2IP, DCBLD2, DCX, DDAH2, DDX31, DDX50, DENND11, DERA, DGKE, DHDDS, DHRS4, DHRS7, DICER1, DIPK2A, DNAJC1, DNAJC10, DOT1L, DPF2, DPPA4, DPYSL5, DSE, DSP, DXO, DYNC1I2, DYNLRB1, ECI2, EDRF1, EFCAB14, EFNB1, EHMT1, EHMT2, EIF4G2, EIF4G3, ELMO1, EMB, EMC8, EMC9, ENDOG, EP400, EPB41, EPB41L3, EPC1, ERAP1, ERBB2, ERBIN, ERH, ERP44, ESCO2, ETFB, FABP6, FAH, FAM117B, FAM171A2, FAM20B, FAM241B, FAM8A1, FANCD2, FANCL, FARP1, FBN2, FBP1, FDX2, FGF13, FGFBP3, FGFR1, FKBP7, FKBP8, FLG, FLOT2, FMNL2, FNDC3A, FRAS1, FREM2, GABRA5, GALC, GALNT12, GALNT3, GATAD2A, GATAD2B, GCA, GCC1, GDAP1, GDPD1, GGCX, GINS2, GNAI1, GNAO1, GNG12, GOLIM4, GOLM1, GPBP1, GPBP1L1, GPC1, GPD2, GPR50, GRB10, GRIP1, GSTO1, GTF3C3, H1-10, H1-2, H1-4, H1-5, HADH, HCFC1, HDHD2, HEPH, HIC2, HIP1R, HIRA, HMGA2, HMGN1, HMGN2, HMGN5, HOMER1, HP1BP3, HPCAL1, HSD11B2, HSD17B4, HSD17B7, HSPG2, IGDCC3, IGF2BP2, IGF2R, IGSF3, IMPA1, IMPA2, IMPDH1, INCENP, INPP4A, INPP5A, INPPL1, INTS10, IPO4, IRGQ, ISOC1, ITGAV, ITGB5, ITPR2, ITSN1, IVNS1ABP, KATNBL1, KBTBD11, KCTD15, KDM3B, KDM5A, KDM6A, KIAA0753, KIF11, KIF14, KIF18B, KIF21A, KIF21B, KIF22, KIF2C, KIF5B, KMT2D, KPNA2, KRI1, KYAT1, L1TD1, L3MBTL3, LAMA1, LAMB1, LAMC3, LAPTM4B, LARGE2, LDAF1, LHFPL2, LIG3, LIMA1, LIN54, LMBR1, LMO7, LRIG1, LRIG2, LSM6, LYN, LYPLA1, LZIC, MAD2L1BP, MAL2, MAP3K4, MAP4K3, MAP7D1, MARCKS, MARK3, MBD1, MBD3, MBOAT7, MBTD1, MCF2L, MCM8, MDC1, MECP2, MEMO1, MEX3A, MKI67, MLLT10, MORC2, MOV10, MPDZ, MPHOSPH8, MPI, MPP7, MPRIP, MRTFB, MSI1, MTA1, MTA2, MTCL1, MTX3, MYEF2, MYH10, MYO9B, MYORG, NADK2, NANOGP8, NAXE, NBEA, NCKAP1, NCOR1, NDC1, NEK9, NELL2, NFXL1, NHSL1, NIPBL, NLGN4X, NME4, NNT, NR2F6, NR6A1, NRP2, NSD2, NSD3, NT5DC1, NUCKS1, NUDT1, NUMA1, NUP153, NUP214, NUP88, NUSAP1, OAT, OBI1, ODR4, OGA, OSGEPL1, OTUD4, P3H3, P3H4, P4HA1, PABIR2, PAK1, PANK1, PANX1, PAPSS1, PARP16, PBRM1, PBX2, PBXIP1, PCK2, PCLAF, PDE3B, PDE5A, PDIA4, PDIA6, PDK3, PDS5B, PDZD8, PEA15, PGAP1, PGBD5, PGGT1B, PGRMC1, PHF10, PHF20, PHF21A, PHF8, PHGDH, PHIP, PIP4P2, PIR, PKP4, PLCH1, PLEKHA7, PLOD1, PLXNA1, PLXNB1, PMM2, POGLUT2, POGZ, POU2F1, PPM1A, PPP1R12A, PPP2R1B, PPP2R5E, PPP6R3, PRDM15, PRDM5, PRKAA1, PRKCA, PRKDC, PROSER1, PRXL2A, PSIP1, PSMC3IP, PSPH, PTBP1, PTBP2, PTGR2, PTGR3, PTP4A2, PTPN13, PTPN9, PTPRA, PTPRJ, PXYLP1, PYGL, QSER1, QTRT1, RAB11FIP1, RAB11FIP4, RAB15, RAB23, RABL6, RALGAPA2, RAP1GDS1, RARRES2, RASA1, RBBP6, RBM12B, RBM23, RBP1, RCN1, RCN2, RDH11, RDH13, RDH14, REPS1, RHBDD1, RLF, RNF126, RNF169, RO60, ROBO1, ROCK1, RPP25, RPRD1A, RPRD1B, RREB1, RRM1, RTN4IP1, RUFY3, SALL1, SALL2, SALL3, SAMD1, SASS6, SBF1, SCAF11, SCAF4, SCAP, SCRIB, SDC3, SDC4, SEL1L3, SELENBP1, SELENOS, SENP1, SEPTIN5, SERINC1, SFT2D3, SGPL1, SGSH, SH3GL3, SHANK2, SHPRH, SIN3B, SIPA1L1, SIX3, SKIC3, SLC12A2, SLC12A6, SLC12A7, SLC1A5, SLC25A21, SLC27A3, SLC29A2, SLC2A3, SLC35E2B, SLC38A1, SLC44A1, SLC44A2, SLC52A3, SLC6A15, SLC6A8, SLC75A1, SLF1, SLFN13, SMARCA4, SMARCC1, SMARCD1, SMARCD2, SMARCE1, SMC1A, SMCHD1, SMIM8, SNRPB2, SNTB1, SNTB2, SON, SORD, SOX3, SPATS2, SPATS2L, SPEN, SPTBN2, SRGAP2, SRP14, ST6GAL1, STAG1, STAT1, STAT5B, STAU2, STIM1, STMN1, STON2, STT3B, STXBP4, SUCLG2, SUFU, SV2A, SYMPK, SYNE2, TANC1, TASOR, TBC1D16, TBC1D4, TBCD, TBL1X, TBL2, TCF20, TCOF1, TEDC2, TET1, TFAP4, THOP1, TIMELESS, TJP1, TKFC, TLCD1, TM7SF2, TMEM109, TMEM132B, TMEM201, TMEM209, TMEM245, TMEM35A, TMEM68, TMOD3, TMSB15B, TNFRSF8, TNS3, TOMM6, TOP2B, TP53BP1, TPR, TRAPPC8, TRAPPC9, TRIM71, TRPM7, TTC28, TTC38, TXNDC5, TYRO3, UACA, UBE2D1, UBE2J1, UBN2, UBP1, UBQLN4, UFSP2, UGDH, UGGT1, UGT8, UHRF2, URI1, USP22, USP25, USP3, UST, UTRN, UXT, VAC14, VAT1L, VHL, VIRMA, VPS4B, VRK2, VTI1B, WDR24, WDR89, WIZ, WNK1, WNK2, WNK3, YEATS2, ZBED1, ZBED5, ZCRB1, ZDHHC13, ZFYVE27, ZHX2, ZIC5, ZMYM2, ZMYM4, ZNF219, ZNF24, ZNF280C, ZNF346, ZNF462, ZNF516, ZNF518B, ZNF532, ZNF607, ZNF668, ZNF678, ZNF92, ZSCAN10

Column: supp_079194.122_Supplemental_Table_S4.xlsx-DAP5_bound_mRNAs-Unnamed_0
Caption: Supplemental Material
Genes (942): ABAT, ABCA1, ABCA2, ABCA3, ABCC1, ABHD2, ABL1, ABL2, ABR, ABTB2, ACAD10, ACTN4, ACVR1B, ACVR2B, ADAM11, ADAM19, ADAM23, ADAMTS15, ADAMTS7, ADAMTSL4, ADARB1, ADCY1, ADCY2, ADCY6, ADCYAP1R1, ADGRA3, ADGRB2, ADGRL1, ADGRL3, AFAP1, AFDN, AGAP1, AGAP3, AGO1, AGO2, AGRN, AHDC1, AHNAK, AHNAK2, AKAP1, AKAP13, ALKBH5, ALMS1, ALPK3, AMER1, AMOTL1, ANGEL1, ANKFY1, ANKRD11, ANKRD27, ANKS1A, ANO6, AP3D1, APBA2, APC2, AR, ARAP1, AREL1, ARFGEF3, ARHGAP10, ARHGAP19, ARHGAP23, ARHGAP26, ARHGAP27, ARHGAP35, ARHGEF10L, ARHGEF11, ARHGEF17, ARHGEF18, ARHGEF4, ARHGEF40, ARID1A, ARID1B, ARID3A, ASB13, ASTN1, ATCAY, ATG16L1, ATN1, ATP10A, ATP13A3, ATP8B2, ATP9A, ATRN, AUTS2, AXIN1, B3GLCT, B3GNT7, B4GALNT4, B4GALT1, B4GALT5, BAZ2A, BCAS3, BCL11B, BCL2L2, BCL7A, BCL9, BCL9L, BCOR, BCORL1, BCR, BEND3, BEND4, BGN, BICD2, BICRA, BLTP1, BLTP2, BMF, BMP7, BRD3, BRD4, BRF1, BRPF3, BSN, BTBD7, BTBD9, BTN2A1, C2CD3, C2CD4C, CABIN1, CACNA1G, CACNA1H, CACNA2D2, CACTIN, CAMKK2, CAPN15, CARD11, CASK, CASKIN2, CASP2, CASTOR2, CBL, CBX6, CDC23, CDC42BPB, CDC50B, CDCP1, CDH2, CDH4, CDK14, CDK6, CDON, CDS2, CECR2, CELF1, CELF2, CELSR1, CELSR2, CELSR3, CEMIP2, CEP170B, CEP85, CERS1, CES2, CGN, CHD3, CHDH, CHPF2, CHRDL1, CHRNA4, CHST13, CHST3, CHSY1, CIC, CIT, CKAP4, CLASP1, CLCN4, CLCN5, CLDN19, CLEC16A, CLSTN1, CLTCL1, CMIP, CNNM4, CNOT6, CNTN2, CNTROB, COL18A1, COL1A1, COL4A2, COL4A6, COL5A1, COL6A1, CORO2A, CPS1, CPXM2, CRAMP1, CREB3L1, CREBBP, CRIM1, CRKL, CROCC, CSMD2, CSPG4, CSPG5, CTC1, CTDP1, CTDSP1, CTNNB1, CUX1, DAB2IP, DACT2, DAG1, DAPK1, DCAF1, DCAF6, DCBLD2, DCHS1, DENND2A, DENND4B, DENND5A, DEPDC5, DGCR2, DGKK, DHTKD1, DIP2C, DIRAS1, DLGAP1, DMPK, DMWD, DNMT1, DOCK1, DOCK4, DOCK6, DOT1L, DPY19L1, DRAM1, DSTYK, DTX4, DUSP5, DUSP7, DVL2, DYSF, E2F3, ECE1, EDA, EDEM1, EDEM3, EFNA2, EFNA5, EFNB1, EFR3B, EHD3, EIF4G1, ELL2, ENG, ENGASE, ENTPD6, ENTREP2, EP300, EPB41L1, EPHB2, EPHB4, EPPK1, ERBB2, ERMP1, ERN1, ESPL1, ESRP2, ETV6, EVC2, EXOC6B, EXTL3, FAM168A, FAM171A1, FAM193A, FAM20C, FAM219A, FAM234B, FAM53B, FAT1, FBN1, FBN2, FBN3, FBRS, FBRSL1, FBXL18, FBXL19, FBXO33, FBXO34, FBXW11, FCSK, FEM1A, FEZF1, FGD1, FGFR1, FGFR3, FICD, FIZ1, FJX1, FLNA, FLNB, FMNL3, FN1, FOXJ1, FOXJ2, FOXK1, FOXN3, FOXO3, FOXO3B, FRAS1, FREM2, FXR2, FYCO1, FZD5, FZD9, GAK, GARRE1, GAS6, GAS7, GATAD2A, GATAD2B, GCN1, GFPT1, GIGYF1, GIT1, GLDC, GLG1, GLI2, GLI3, GMEB2, GNAO1, GOLGA2, GPAM, GRAMD4, GRK2, GRM3, GRM4, GSE1, GTF3C1, GTPBP2, GXYLT1, H6PD, HAPLN4, HCFC1, HCN4, HDAC7, HECTD4, HEG1, HELZ2, HERC1, HERC2, HIC2, HIF1AN, HIP1, HIPK1, HIPK2, HIRA, HIVEP1, HIVEP2, HLCS, HMBOX1, HMCN1, HMGXB3, HS3ST3B1, HS6ST1, HSPG2, HTT, HUNK, HUWE1, HYAL1, HYOU1, ICAM1, IER5, IFT122, IGDCC3, IGDCC4, IGF1R, IGF2R, IGLON5, IGSF3, IGSF9, IGSF9B, IL17RA, IL4R, IL6R, INCENP, INPP4A, INPP5D, INPPL1, INSR, INTS1, IQSEC1, IRF2BPL, IRS1, IRS2, ITGA3, ITGB5, ITPR3, JADE2, JAG1, JARID2, KANK2, KAT6A, KAZN, KCNAB2, KCNC4, KCNN3, KCTD11, KCTD2, KDM2A, KDM3B, KDM4A, KDM4B, KDM5C, KDM6B, KIAA0319L, KIF1A, KIF1B, KIF1C, KIF20A, KIF21B, KIF26A, KIF3C, KIF7, KIFC1, KIRREL1, KIT, KLF13, KLHL3, KMT2A, KMT2B, KMT2C, KMT2D, KMT5A, KNDC1, KPNA6, KPNB1, KREMEN1, KSR2, L1CAM, L3MBTL2, LAMA5, LAMC2, LAMC3, LARP1, LARP4B, LATS2, LDLR, LGR4, LHFPL4, LIFR, LIG3, LINGO1, LLGL1, LMNB2, LMTK2, LONRF1, LPP, LRFN3, LRP1, LRP4, LRP5, LRP6, LRP8, LRRC1, LRRC4, LRRC8A, LZTS1, LZTS3, MADD, MAFG, MAN2C1, MAP1A, MAP3K1, MAP3K6, MAP3K9, MAPK8IP3, MAPKAPK2, MAPKBP1, MARCHF8, MARK2, MAST3, MBNL1, MBP, MC1R, MED13L, MEF2D, MEGF8, MEX3B, MEX3D, MFHAS1, MGAT3, MGAT5, MGAT5B, MGRN1, MICAL3, MICALL2, MIDEAS, MIDN, MIGA1, MLXIP, MMP14, MMP15, MN1, MON1B, MPRIP, MRC2, MTCL2, MTF1, MTHFR, MTOR, MVB12B, MVP, MXRA5, MYADM, MYBBP1A, MYH9, MYLK, MYO18A, MYO1D, MYO9B, MYRF, NACC2, NALF2, NATD1, NAV2, NBEAL2, NCAN, NCAPD3, NCKAP5L, NCOA1, NCOA5, NCOA6, NCOR2, NDST1, NECTIN1, NEO1, NEURL4, NFATC3, NFE2L1, NFKB1, NFRKB, NGFR, NHSL1, NID1, NINL, NKAIN1, NLGN2, NLGN3, NLGN4X, NLRX1, NOS1, NOS1AP, NOTCH1, NOTCH2, NOTCH3, NPR1, NPTX1, NPTX2, NPTXR, NR1D2, NR3C1, NR6A1, NRDE2, NRP2, NRXN2, NSD2, NUP210, NUP58, NXPH3, OBSCN, OLFML2B, ORAI2, OSBP, OTUD7B, OXSR1, P3H2, PACS1, PALD1, PAQR4, PARM1, PCNX2, PCNX3, PEAK1, PEG10, PER1, PHF2, PHF21B, PHLPP1, PHRF1, PIEZO1, PIEZO2, PIGQ, PIK3R1, PIK3R5, PIKFYVE, PIP4K2B, PIP5K1C, PITPNM3, PKD1, PKD2, PKP4, PLAG1, PLCB3, PLCG1, PLEC, PLEKHA6, PLEKHG5, PLEKHH1, PLXNA1, PLXNA3, PLXNB1, PLXNB2, PLXND1, PMEPA1, PNMA8B, PODXL, POFUT1, POGZ, POLE, POLG, POLR1A, POLR2A, POM121C, POU2F1, POU3F1, PPARA, PPARGC1B, PPL, PPM1H, PPP1R16B, PPP1R26, PPP1R3B, PPP1R9B, PPP6R2, PRAG1, PREX1, PRKCA, PRKCD, PRKX, PRPF8, PRR12, PRR14L, PRRC2A, PRRC2B, PSD3, PTGFRN, PTK7, PTPN13, PTPN21, PTPRF, PTPRJ, PTPRS, PTPRT, PTPRU, PXDN, PYGL, PYGO2, QRICH2, QSOX2, RAB11FIP1, RAB11FIP3, RAB11FIP4, RAB40C, RAD54L2, RADIL, RALGAPA2, RAP1GAP, RAP1GAP2, RAP2A, RAPGEF5, RASD2, RBM15B, RBM47, RC3H1, RECQL5, RERE, REXO1, RGMA, RGMB, RGS12, RHBDF2, RHOBTB2, RIMS3, RIMS4, RNF145, RNF157, RNF213, RNF216, RNF38, RNFT2, ROBO1, ROR1, RPTOR, RREB1, RUBCN, RUSC2, S1PR3, S1PR5, SACK1G, SACK1H, SALL4, SAMD1, SASH1, SBF1, SBK1, SBNO1, SCARA3, SCARF2, SCN4A, SCN8A, SCRIB, SCUBE1, SDC3, SDK1, SDK2, SEC16A, SEC24A, SEC24D, SEL1L3, SELENON, SEMA3G, SEMA4B, SEMA4C, SEMA4D, SEMA5A, SEMA6A, SEMA6B, SEMA6D, SEPTIN9, SETD1A, SETD1B, SGPL1, SGSH, SH2D5, SH3PXD2A, SH3PXD2B, SHANK2, SHISAL1, SHROOM2, SHROOM3, SIK3, SIMC1, SIN3A, SIPA1L2, SIPA1L3, SKI, SLC12A7, SLC22A23, SLC23A2, SLC24A3, SLC26A2, SLC35E2B, SLC45A4, SLC4A11, SLC4A3, SLC6A9, SLC7A1, SLC7A11, SLC7A5, SLC7A8, SLC9A6, SLX4, SMAD7, SMARCA4, SMCR8, SMURF1, SNAPC4, SNPH, SNRNP200, SOBP, SOCS7, SORBS1, SORCS1, SORL1, SOX4, SOX8, SP1, SPATA13, SPEN, SPIRE2, SPOCK1, SPRY4, SPTAN1, SPTBN1, SPTBN2, SRCAP, SREBF1, SREBF2, SRGAP1, SRGAP2, SRRM1, SRRM2, STIM1, STK10, STOX2, STX1B, SUSD6, SV2A, SYNGAP1, SYT12, SYT2, SYT7, TAF4, TAF4B, TAOK2, TBC1D16, TBL1X, TCERG1L, TCF20, TCF4, TEAD1, TEK, TENM3, TENM4, TENT5A, TET3, TGFBR3, TGFBRAP1, TIAM1, TLE1, TLE3, TLE4, TLN1, TLN2, TMCC1, TMEM130, TMEM132B, TMEM132D, TMEM151B, TMEM178B, TMEM265, TMEM44, TMEM63B, TNFRSF1B, TNFRSF21, TNFRSF8, TNK2, TNPO2, TNRC6A, TNRC6B, TNRC6C, TNS3, TOGARAM1, TP73, TRABD2A, TRAF3, TRAK1, TRANK1, TRERF1, TRIB1, TRIM56, TRIM62, TRIM71, TRIO, TRPM7, TRRAP, TSPAN18, TSPOAP1, TTC28, TTLL5, TTYH3, TUB, TULP1, UBN2, UBQLN4, UBR4, UBTF, UHRF1, ULK1, UNC13A, UNC5B, UPF1, USF3, USP19, USP2, USP22, USP31, USP36, VANGL2, VAV2, VGLL4, VIPR1, VPS13C, VPS13D, VPS39, VWA8, WBP1L, WIZ, WNK1, WNK2, WWC1, WWP2, XKR6, XPO6, XYLT1, XYLT2, YEATS2, ZBED1, ZBTB34, ZBTB39, ZBTB42, ZBTB7A, ZC3H12A, ZC3H3, ZC3H4, ZCCHC14, ZDHHC11, ZDHHC18, ZFHX2, ZFP36L2, ZFP41, ZFYVE26, ZHX2, ZHX3, ZIC2, ZMAT3, ZMIZ1, ZMYND8, ZNF148, ZNF185, ZNF236, ZNF318, ZNF324, ZNF335, ZNF367, ZNF423, ZNF445, ZNF462, ZNF469, ZNF483, ZNF512B, ZNF532, ZNF574, ZNF592, ZNF609, ZNF618, ZNF629, ZNF652, ZNF670, ZNF710, ZNF740, ZNF805, ZNF827, ZNFX1, ZSWIM4, ZSWIM6, ZSWIM8, ZZEF1

Column: supp_079194.122_Supplemental_Table_S3.xlsx-All_Filtered_uORFs-Unnamed_0
Caption: Supplemental Material
Genes (947): ABCB6, ABHD17B, ABRACL, ACAP2, ACAT2, ACOT13, ACTR1A, ACTR3, ACVR2B, ADAM19, ADAR, ADGRL1, ADISSP, AGO1, AGPAT1, AHSA1, AIDA, AKAP8L, AKR1A1, AKT1S1, ALDH18A1, ALDOA, ALG12, ALKBH5, ANAPC15, ANGEL2, ANKRD11, ANP32A, ANP32B, AP5M1, APBB2, APELA, ARAF, ARAP1, ARF6, ARFGEF1, ARHGAP12, ARHGAP35, ARHGAP42, ARID3B, ARIH2, ARMC1, ARPC5L, ASF1A, ASXL2, ATF2, ATG13, ATG5, ATP11C, ATP13A2, ATP13A3, ATP1A1, ATP5MK, ATRX, ATXN7L3B, AVL9, AZIN1, B3GNT2, BAK1, BAMBI, BAP1, BASP1, BAZ1B, BCKDK, BCL2L13, BCLAF1, BFAR, BMP7, BNIP3L, BRD3, BTBD1, BTG1, BUB3, BUD31, BZW2, C11orf58, C11orf71, C5orf22, CA11, CABIN1, CALB1, CALD1, CALM3, CAPZB, CASK, CBX3, CBX5, CCAR2, CCDC47, CCDC71, CCDC85C, CCNA2, CCNG1, CCNI, CCNY, CCT3, CD276, CD2AP, CDC16, CDC27, CDC37L1, CDC42BPB, CDC42EP4, CDC50B, CDC5L, CDCA2, CDK12, CDK16, CDK4, CEBPG, CEBPZ, CECR2, CEMIP2, CENPA, CENPF, CENPK, CHCHD7, CHD1, CHD2, CHIC2, CHN1, CHST12, CHST6, CHST9, CHSY1, CHTOP, CLASP1, CLCN3, CLDN12, CLDN7, CLIC1, CLIP2, CLPTM1L, CLSTN1, CMSS1, CNBP, CNOT4, CNOT7, COA1, COL1A2, COL4A1, COL6A1, COMMD5, COPS5, COX10, COX6B1, COX7A2L, CPSF3, CREBBP, CRIPTO, CRIPTO3, CRKL, CRY1, CRYZ, CSDE1, CSNK1A1, CSNK1G2, CST3, CTBP2, CTDSP2, CUL3, CUL5, CXADR, CXXC5, CYCS, CYRIB, CYYR1, DAXX, DCAF11, DCLRE1B, DCUN1D3, DDA1, DDX39B, DDX3X, DDX42, DDX46, DEF8, DEPDC1, DERPC, DEXI, DGCR8, DHTKD1, DHX16, DHX30, DHX32, DHX38, DHX9, DIDO1, DMTF1, DNAJA2, DNM2, DNPEP, DOHH, DOLK, DPAGT1, DPP9, DPPA3, DPYSL3, DR1, DRG1, DROSHA, DSE, DSEL, DSP, DUSP14, DUT, DYNLL1, EBAG9, ECSIT, ECT2, EDEM2, EFNB1, EFNB2, EFR3A, EID1, EIF1AD, EIF2S2, EIF3K, EIF4EBP2, EIF5B, ELAVL1, ELF2, ELMOD2, ELOC, ELOVL6, ELP5, EMC6, ENAH, ENOPH1, EP300, EPN1, EPN2, EPS15, ERRFI1, ERVH48-1, ERVMER34-1, ESD, ETF1, EXO1, EXOC1, EXOC2, EXTL3, FAM168B, FAM220A, FAM222B, FASTKD1, FASTKD4, FASTKD5, FBXO11, FBXO42, FDPS, FEM1A, FEZ1, FGF12, FGFR1, FGFR4, FHIP1A, FIS1, FKBP4, FMNL2, FOXM1, FUT8, FUZ, FZD3, GALNT17, GBA2, GCHFR, GCNT1, GDF3, GDI2, GEMIN6, GFM2, GGPS1, GIPC1, GJC1, GLS, GMPR2, GNA12, GNAI3, GNAQ, GNB1, GNB2, GNPAT, GOLM2, GOLT1B, GPAT4, GPBP1, GPC4, GPC6, GPN2, GPR160, GPR176, GPT2, GRPR, GSE1, GTF3C6, GULP1, H1-0, H2AC4, H2AC6, H2AJ, H2AZ1, H2BC12, H4C8, HAPLN3, HAPSTR1, HCFC1, HDAC7, HDGFL3, HDHD2, HDHD3, HEATR1, HELLS, HERPUD2, HEXIM1, HIC2, HIF1A, HIGD2A, HIKESHI, HIPK1, HIRA, HMGA1, HMGA2, HMGXB4, HNRNPA2B1, HNRNPD, HNRNPDL, HNRNPF, HNRNPU, HNRNPUL2, HOMER1, HSF1, HSPA4, HTT, IDH1, IER2, IFNGR2, IFT27, IGDCC3, IGF2BP1, IGFBP4, IGSF3, IGSF8, IMP3, INPPL1, INSR, INTS13, INTS15, IPMK, IPO7, IREB2, IRF6, IRX2, ISG20L2, ITGB3BP, ITGB5, ITPR2, ITSN1, IVNS1ABP, IWS1, JADE2, JARID2, JUN, KANK1, KBTBD2, KCNMB4, KDM4B, KDM5A, KDM5C, KEAP1, KIAA0930, KIAA1191, KIF1B, KIF5B, KIF5C, KLC2, KLHL15, KLHL7, KPNB1, KRT8, LAPTM4A, LARP7, LCMT1, LEPROTL1, LGR4, LHFPL2, LINGO1, LMBR1, LRIG1, LRP6, LRRC8A, LRRN1, LSM1, LSM14A, LSR, LUC7L3, LYAR, LYN, LYSMD3, LZIC, MACROH2A2, MAGED2, MAGEH1, MAML1, MANBAL, MAP2K1, MAP2K3, MAP2K6, MAP4, MAPK1IP1L, MAPK6, MAPKAP1, MARCKS, MAT2B, MCM8, MDM2, MDM4, MDN1, MED1, MED16, METTL13, METTL16, METTL22, METTL23, METTL3, METTL9, MEX3C, MFHAS1, MGAT2, MGME1, MID1IP1, MIDN, MIF, MIIP, MIMS1, MLEC, MLF2, MLLT10, MLLT11, MLST8, MMP16, MNAT1, MOB3B, MORC2, MORF4L2, MRPL11, MRPL18, MRPL42, MRPL51, MRPL55, MRPS12, MRPS15, MRPS21, MRPS25, MRPS33, MSI1, MSL2, MSMO1, MTA2, MTF2, MTFR1L, MTMR14, MTMR6, MTX2, MYBL2, MYL6B, MYO1E, N4BP3, NAA15, NAA50, NAGA, NANOG, NANOGP8, NAP1L3, NARS2, NCAPD2, NCAPG, NCOR1, NDC80, NDUFA8, NDUFV1, NECTIN1, NEDD8, NEIL2, NETO2, NFE2L1, NFE2L3, NFYA, NKAIN1, NLGN4X, NLN, NMRK2, NOP10, NOP16, NR2F6, NR6A1, NRAS, NSA2, NTPCR, NTS, NUDT1, NUDT3, NUF2, NUP153, NUS1, OARD1, OCIAD1, OCIAD2, OCLN, ODC1, P2RY1, PAICS, PAIP1, PAK1, PANX1, PARG, PARK7, PARL, PATZ1, PAWR, PBX1, PCBP1, PCDH18, PCIF1, PCMTD2, PDIA5, PELI1, PEX26, PFN2, PGAP4, PGAP6, PGK1, PGM1, PGM2L1, PHB1, PHF23, PIGC, PIH1D1, PIK3R4, PIP4P1, PIP5K1A, PKIB, PLA2G12A, PLAAT3, PLAGL2, PLCXD1, PLD3, POGK, POLD2, POLR2M, POLR3E, POMK, POT1, PPDPF, PPIA, PPM1A, PPM1G, PPP1R11, PPP1R14B, PPP1R15B, PPP2CA, PPP2R1A, PPP2R5A, PPP4R3B, PPP6R3, PPTC7, PRAC1, PRAG1, PRCC, PRDX1, PRDX2, PRKRIP1, PRKX, PRMT2IP, PROM1, PROSER1, PRPF19, PRPF8, PRPS1, PRPSAP2, PRR11, PRRC1, PRRC2A, PRRC2B, PRUNE1, PSEN1, PSMB3, PSMC5, PSMD3, PSME3, PSPC1, PTBP1, PTBP3, PTGES3, PTN, PTP4A2, PTPN1, PTPN13, PTPN14, PTPRA, PTPRF, PTTG1IP, PVR, PWP1, QNG1, QRSL1, RAB10, RAB15, RAB1A, RAB23, RAB2A, RAB34, RAB5IF, RAB6A, RAB9A, RAC1, RAD54L, RAD54L2, RAF1, RALGAPB, RALGPS2, RALY, RAMACL, RANBP1, RANBP9, RANGAP1, RAP2A, RAP2B, RAP2C, RASA1, RBM15B, RBM27, RBMXL1, RCOR1, REPIN1, REPS1, RESF1, RFC1, RFXANK, RGS5, RHEB, RHOH, RING1, RIOK1, RMND5A, RNF10, RNF11, RNF122, RNF138, RNF144A, RNF146, RNF168, RNF216, RNF26, RNF40, RNF41, RNF44, RNF5, RNMT, ROCK1, RPL13, RPL14, RPL17, RPL18A, RPL27, RPL39, RPL41, RPL5, RPL8, RPL9, RPS14, RPS26, RPS6KB1, RPTOR, RSPRY1, RTN4IP1, RUMY1, RUMY2, RUMY3, RUMY4, RWDD1, S100A13, SALL1, SALL3, SAMD4B, SAT1, SBK1, SBNO1, SCARB1, SCD, SCML2, SCNN1A, SDF4, SEC63, SEM1, SEMA6A, SENP3, SEPTIN11, SERINC3, SERPINB9, SESN3, SET, SF3A2, SF3B3, SF3B5, SGPL1, SGSM3, SH3BP4, SHC1, SHISA3, SKIL, SLC18B1, SLC20A1, SLC20A2, SLC25A3, SLC25A40, SLC25A44, SLC25A5, SLC25A6, SLC2A3, SLC30A9, SLC33A2, SLC35A5, SLC35B4, SLC35C1, SLC35F1, SLC35H1, SLC37A1, SLC37A4, SLC38A2, SLC39A3, SLC39A6, SLC39A7, SLC39A9, SLC44A1, SLC52A2, SLC52A3, SLC5A6, SLC6A8, SLC7A1, SLC9A1, SMAD4, SMARCA5, SMARCE1, SMCO4, SMCR8, SMIM15, SMIM26, SMIM30, SMS, SNRPD1, SNRPF, SNRPN, SNX19, SNX33, SNX5, SOX12, SOX4, SP3, SPATC1L, SPG21, SPIN1, SPIN4, SPINT2, SPRY4, SREBF2, SRF, SRGAP2, SRGAP2C, SRSF2, SRSF5, SSB, SSBP1, ST3GAL4, ST6GAL1, STAT6, STAU2, STC2, STON2, STRADB, STRBP, STRN3, STT3A, STX16, STX6, STYX, SUB1, SUCO, SUMO2, SUPT5H, SYMPK, TAB2, TAOK1, TAPBP, TARDBP, TARS1, TATDN2, TBC1D4, TBC1D5, TBL1X, TCF12, TCF7L1, TCN2, TEAD1, TENT2, TENT5B, TET1, TFAM, TFCP2, TFDP2, THOC5, THUMPD3, TIMM10, TIMM21, TIMM23, TINF2, TLE1, TLN1, TM9SF3, TMED2, TMEFF1, TMEM134, TMEM14C, TMEM167A, TMEM184C, TMEM200A, TMEM208, TMEM43, TMEM60, TMEM63A, TMEM64, TMEM69, TMOD3, TMT1A, TMTC3, TNFRSF10B, TNFRSF21, TNIK, TNRC6B, TOB2, TOMM6, TOMM70, TOR1AIP2, TPX2, TRAF7, TRAM1, TRAPPC8, TRIM2, TRIM26, TRIM28, TRIM37, TRMT1, TRRAP, TSC22D2, TSPAN12, TSPAN14, TSPAN33, TSPYL1, TSSC4, TTC9, TTC9C, TTLL4, TTYH3, TUBB2B, TUSC2, TUT4, TWNK, TXNL1, TZMP1, UBC, UBE2D1, UBE2D2, UBE2D3, UBE2E1, UBE2K, UBE3A, UBIAD1, UBL7, UBLCP1, UBQLN1, UBXN2A, UCP2, UGP2, UHRF2, URI1, USF1, USO1, USP22, USP3, USP36, UTP3, VAC14, VARS1, VASH2, VASP, VAT1, VPS18, VPS39, VRTN, WAC, WASF1, WASF2, WASHC5, WASL, WDR33, WDR82, WIPI2, WNK1, WRN, WWC2, XPO5, XPOT, XPR1, XRCC3, YAP1, YARS1, YIPF2, YIPF3, YME1L1, YTHDC1, YTHDF3, ZC3H7B, ZDHHC7, ZFAND6, ZFTRAF1, ZNF146, ZNF202, ZNF217, ZNF22, ZNF253, ZNF260, ZNF394, ZNF417, ZNF462, ZNF496, ZNF532, ZNF587, ZNF649, ZNF695, ZNF74, ZNF740, ZNG1A, ZNRF1, ZNRF2, ZSCAN10, ZYG11B, ZZZ3

Column: supp_079194.122_Supplemental_Table_S3.xlsx-uORFs_in_DAP5_targets-Unnamed_0
Caption: Supplemental Material
Genes (23): ANKRD11, ARHGAP35, AZIN1, CCNI, CDC42BPB, CHSY1, CUL5, H2AC6, H2BC12, LGR4, MAPK6, MAPKAP1, MFHAS1, NETO2, POMK, PPP4R3B, PROSER1, RNF10, ROCK1, TMEM184C, TNFRSF21, WNK1, ZNF462

Column: supp_079194.122_Supplemental_Table_S3.xlsx-manually_identified_uORFs-Unnamed_0
Caption: Supplemental Material
Genes (10): DICER1, GPBP1L1, MARK3, MPRIP, NCKAP1, PAPOLA, SETD5, TOP2B, WNK1, XPO6

Column: supp_079194.122_Supplemental_Table_S1.xlsx-DAP5_DEGs-ID
Caption: Supplemental Material
Genes (716): A4GALT, AAK1, ABCA3, ABCC4, ABHD12B, ABHD17C, ACADSB, ACHE, ACOT2, ACP5, ACTN3, ACTRT3, ACVR1B, ADA, ADAM19, ADAM23, ADAMTS16, ADAMTS9, ADAMTSL1, ADCY6, ADGRA2, ADGRG5, ADRA2B, ALCAM, ALDH2, ALPL, AOX1, AP3B2, AP5B1, APC2, APLP1, APPL2, ARC, ARHGEF4, ARL4D, ARMH4, ARRDC3, AS3MT, ASNS, ASS1, ASTN1, ASTN2, ATP1A2, ATP6V0E1, ATP8A1, ATP8A2, ATR, ATRNL1, AVEN, AXL, BACE2, BAK1, BCAS4, BCL11B, BCL6B, BCL7C, BST2, BTBD2, BTN2A2, C1QL1, C1QTNF4, C1RL, C3, CA11, CACNA1A, CACNA1C, CACNA1G, CACNG7, CADM4, CAMK2D, CAPN2, CASP3, CAV1, CCDC136, CCDC177, CCDC180, CCDC80, CCKBR, CCM2L, CCN1, CCND2, CDH11, CDH2, CDH24, CDK6, CDO1, CELF2, CERS1, CES2, CETN3, CHAC1, CHCHD2, CHM, CHRNB4, CHST6, CHST8, CITED2, CITED4, CLCN2, CLDN10, CLDN3, CLMN, CLTCL1, CLUH, CNTNAP1, COCH, COL11A1, COL14A1, COL1A2, COL26A1, COL2A1, COL4A5, COL4A6, COL6A3, COL9A1, COQ7, COX10, CPE, CPEB4, CPNE2, CPT1A, CPT1C, CPXM1, CPZ, CRABP2, CRB2, CREM, CRYBG2, CRYM, CSMD2, CSRP1, CST3, CTBS, CTNNA2, CTNND2, CTSA, CTSH, CUZD1, CYB561, CYP2R1, CYP2U1, DACT1, DBNDD1, DCAF4, DCLRE1B, DCPH1, DDB2, DDIT4, DDX60, DERA, DIO3, DLGAP1, DLK1, DLL1, DLL3, DMD, DMTN, DNAJA4, DNAJC15, DNAJC6, DNASE2, DOCK11, DOK1, DOK3, DPPA2, DPPA3, DPYSL5, DSE, DTWD1, DUSP4, DUSP6, EBF2, ECEL1, EEF1A2, EFEMP1, EFNA2, EFS, EHBP1L1, EHD2, EIF4G2, ELAVL2, ELFN1, EMILIN3, ENPP2, EPHA8, EPHX2, EPS8L1, ERAP1, ETNK1, EXOC3L1, F3, FAM171A2, FAM174B, FAM184A, FAM199X, FAR2, FAT4, FAXC, FBN2, FBXO25, FBXO8, FBXW8, FEZ1, FEZF1, FGF12, FGF4, FGFBP3, FHIP2B, FHL1, FHL2, FHOD3, FIGNL2, FLT4, FOXI3, FOXL2, FOXP4, FREM1, FRMD4A, FRMPD3, FUT1, FZD2, FZD9, GABRA5, GADD45A, GALNT12, GAP43, GAREM2, GARIN5A, GAS1, GATM, GCA, GCHFR, GDF3, GDPD2, GLCCI1, GNA14, GNAZ, GNG4, GOSR1, GPAM, GPC3, GPR153, GPR63, GPRIN2, GREB1L, GRIA1, GRIP1, GRPR, GSN, GSTK1, GSTO2, GSTZ1, GUCY1B1, H1-0, H1-2, H2AC25, H2AC6, H2BC12, H3C11, H4C9, H6PD, HAPLN3, HCN4, HEBP1, HENMT1, HES3, HES6, HEY2, HHLA1, HID1, HMCN2, HMGB3, HMX2, HOMER3, HOMEZ, HPDL, HPGD, HS3ST5, HS6ST2, HSF2, HSPA12B, HSPG2, HTD2, HTRA1, IBA57, ID3, IDH2, IER5, IFT140, IFTAP, IGDCC4, IGFBP4, IGLON5, IL6R, IMPA1, IMPDH1, INHBE, INSR, IPMK, IQSEC2, IRX1, IRX4, ISOC1, ITGA5, ITGA7, JADE2, JAZF1, JPH4, JUN, KALRN, KCNG1, KCNK1, KCNK12, KCNQ2, KCTD12, KCTD14, KIAA0408, KIAA1217, KIT, KLF15, KLF4, KLF6, KLF7, KLHL13, KLHL14, KLKB1, KRT19, KRT7, KSR1, LAD1, LAMA1, LARGE2, LEFTY2, LGALS1, LHX5, LOXHD1, LOXL1, LOXL2, LOXL3, LPAR3, LRFN5, LRP11, LRP3, LRRC4B, LRRC61, LRRC75B, LRRTM4, LTBP4, MACROH2A1, MACROH2A2, MAP2, MAPK8IP1, MARVELD1, MATN2, MATN3, MCAM, MDGA2, MECOM, MEGF6, MEIOC, MEIS3, MEST, MFAP3L, MFGE8, MID2, MMP17, MMP2, MMP24, MMP9, MOB3B, MOCOS, MPP1, MPPED2, MRC2, MRPL45, MRPL46, MSI1, MT1HL1, MTERF2, MTSS1, MX2, MXRA7, MYCL, MYH14, MYL9, MYLK, MYO1C, MYO3A, NAB2, NEFH, NEFL, NEFM, NELL2, NENF, NETO1, NETO2, NFATC1, NIBAN1, NID1, NID2, NINJ1, NLGN2, NLGN3, NLRP12, NODAL, NOVA2, NPR1, NPR2, NPTX1, NPTX2, NR4A1, NR6A1, NRCAM, NRK, NRP2, NRROS, NRXN1, NT5DC1, NTS, OLFM2, OLFML2A, OLFML2B, OLIG2, OLIG3, OPLAH, ORAI3, OSBP2, OTX2, P3H3, PACSIN1, PADI2, PALM, PAQR8, PARM1, PARP14, PAX6, PBXIP1, PCDH10, PCDHA1, PCDHB15, PCDHB3, PCDHGA2, PCDHGB5, PCDHGC4, PCED1A, PCK2, PCSK1, PCSK5, PDE3A, PDE3B, PDGFRB, PDLIM4, PELI2, PGAP4, PHC2, PHGDH, PHLDA3, PHLPP2, PHYH, PIEZO2, PIK3AP1, PIM2, PIP4P2, PITPNM2, PKDCC, PLAU, PLAUR, PLBD1, PLCG2, PLCH1, PLCL2, PLEKHA2, PLEKHH2, PLEKHH3, PLPPR3, PLTP, PMEPA1, POC1B, POGLUT3, POMK, POU3F1, PPFIA3, PPM1E, PPM1J, PPP1R1A, PREX1, PRKAR2B, PRKCB, PRMT2IP, PROSER2, PRR36, PRTG, PSME1, PTER, PTGFRN, PTGIS, PTMS, PTN, PTPN13, PTPN21, PTPRB, PTPRU, QNG1, RAB15, RAB17, RAB25, RAI1, RARG, RARRES2, RASAL1, RASL10B, RASSF10, RBM18, RBM19, RCN1, REC8, RENBP, RGS16, RHBDL3, RHOBTB1, RHOBTB3, RHOH, RHPN2, RIMS3, RIN1, RMI2, RNF135, ROBO3, RPS6KL1, RPUSD1, RTN4RL2, RWDD3, SACK1B, SACK1E, SALL1, SAMD4A, SARDH, SCARA3, SCFD2, SCGB3A2, SCN4A, SDC1, SDC3, SEL1L3, SELENOP, SELENOW, SEMA3A, SEMA4F, SEMA5A, SEMA5B, SEMA6C, SEMA6D, SERGEF, SESN2, SESN3, SESTD1, SEZ6L2, SFRP1, SFRP2, SGK1, SGPP1, SH3BP5, SH3RF3, SHF, SHISA2, SHISA3, SIMC1, SIPA1L2, SIRPA, SIX3, SKIL, SKOR2, SLC13A3, SLC15A3, SLC16A10, SLC16A12, SLC1A1, SLC22A17, SLC22A3, SLC26A2, SLC27A1, SLC27A2, SLC29A4, SLC2A12, SLC2A6, SLC39A4, SLC43A3, SLC66A3, SLC6A15, SLC6A8, SLFN13, SLFN5, SLIT2, SLITRK4, SLITRK5, SMG9, SMYD2, SNCAIP, SNN, SNTB1, SNX7, SORBS2, SPP1, SPTBN2, SRRM3, SRSF8, SSBP2, SSTR2, ST6GALNAC3, STEAP2, STK17B, STK32C, STOX1, STX10, SUFU, SURF6, SVEP1, SYN3, SYNE4, SYNJ1, SYNM, SYT11, SYT13, SYT7, TAOK3, TBC1D23, TBL2, TCAF1, TDRD1, TENM1, TEX15, TGFBI, THBS4, TIMP4, TLCD3B, TLL2, TMEM108, TMEM132B, TMEM158, TMEM178A, TMEM200C, TMEM256, TMEM8B, TMTC1, TMTC4, TNC, TNFAIP2, TNFRSF25, TNFSF11, TNNT1, TOR4A, TOX3, TP53I11, TRAF5, TRANK1, TRHDE, TRIL, TRIM24, TRIM36, TRIM6, TRPC4, TRPM3, TRPV4, TSHZ1, TSHZ3, TSPAN18, TSPYL5, TTC38, TTC7B, TUB, TXNRD3, TYRO3, UAP1L1, UBE2D1, UNC5A, UPP1, USHBP1, USP12, USP3, UTF1, VAMP8, VAT1L, VAV3, VEGFA, WDR44, WDR86, WFIKKN1, WNT5A, WSCD1, XKR5, ZBTB38, ZDHHC22, ZIC1, ZIC2, ZIC5, ZNF17, ZNF185, ZNF229, ZNF469, ZNF501, ZNF521, ZNF560, ZNF578, ZNF613, ZNF660, ZNF675, ZNF680, ZNF718, ZNF771, ZNF808, ZNF850, ZNF853, ZNF860, ZNF880, ZSWIM9, ZYG11A

Column: supp_079194.122_Supplemental_Table_S1.xlsx-DAP5_transl_regulated_genes-Gene_Name
Caption: Supplemental Material
Genes (84): ADNP, ANKRD11, ARHGAP35, AZIN1, BCL9, BECN1, BMP2K, CAMSAP2, CBX6, CCDC88A, CCNB1IP1, CCNI, CDC42BPB, CHD3, CHSY1, CUL5, DENND2B, DENND5A, DICER1, DMD, DND1, FTH1, FTL, GALNT3, GPBP1L1, GRIN2A, GTF2F1, H1-2, H2AC6, H2BC12, H3C11, HAUS6, KIAA0232, KIF3C, KMT2D, LGR4, LRP3, MAP3K11, MAPK6, MAPKAP1, MARK3, MED13, MFHAS1, MPRIP, NCKAP1, NETO2, OTUD4, PAPOLA, PCDHA11, PCDHA3, PCNX3, PDCD11, PLP1, POMK, PPP4R3B, PRDM4, PROSER1, PTPN12, QSER1, RC3H2, RNF10, ROCK1, RPL37, RPS16, RPS27, RPS8, SETD5, SLC35A4, SLF2, SMO, SP4, TBL1XR1, TMEM184C, TNFRSF21, TOP2B, TRIM71, UBN1, VWA1, WNK1, WWC1, WWP1, XPO6, ZBED4, ZNF462
